Paper: PMC6021240 (part 4 of 4)
Gene lists read by software from the paper's tables and supplementary files (Rummagene). Names were converted to human gene symbols, whatever the organism studied; row order is not kept.

Column: oncotarget-09-27605-s009.xlsx-Sheet1-RIOK3
Caption: relevant biological processes such as the epithelial-to-mesenchymal transition and angiogenesis (Supplementary Tables 8 and **9**)
Genes (32): ABCA4 ADRM1 AQP9 BHLHE40 BTG1 CUL4A DCN DCTN4 DNAJB4 DOCK4 GAD2 MAPK12 MIF MYL2 NCBP2 NCKAP1 NME1 NRXN2 NUP205 P2RX6 PDCD4 POU2F1 PRELID3B PRKACB PRKCA PRKCB RAD50 SQSTM1 STAT2 TIMM10 TPRKB VEZF1

Column: oncotarget-09-27605-s009.xlsx-Sheet1-RTN3
Caption: relevant biological processes such as the epithelial-to-mesenchymal transition and angiogenesis (Supplementary Tables 8 and **9**)
Genes (33): ABHD3 BCL2L2 CCL2 COX17 CSF2 EOMES EPHA2 EPHB2 FLNA GJA1 GLO1 KCNMB2 KLF6 KPTN KRT15 LDHA LPIN2 MAP3K20 MAPK13 MMP12 MYL5 NCKAP1L PPP1R3C PRKCB PRKCG PTPRD PTPRG RRP8 SLC7A1 SORD STAT3 TRA2B ZC3H15

Column: oncotarget-09-27605-s009.xlsx-Sheet1-CHUK
Caption: relevant biological processes such as the epithelial-to-mesenchymal transition and angiogenesis (Supplementary Tables 8 and **9**)
Genes (33): CMPK2 CSE1L DST ECI1 EPHX1 FBXO4 FEZ1 FGL2 FOXN3 GPR65 IL1A IL4I1 KCNIP3 LARGE1 MAPK14 MAPK8IP2 MYL7 NDUFAB1 NOP2 NRAS PAX4 PC PDE4B PHGDH PMP22 PPP1R3C PRKCG PSEN1 PSMB10 SERPINE1 SLC30A3 STAT4 TFAM

Column: oncotarget-09-27605-s009.xlsx-Sheet1-G3BP2
Caption: relevant biological processes such as the epithelial-to-mesenchymal transition and angiogenesis (Supplementary Tables 8 and **9**)
Genes (32): ACHE BTG2 CASP7 CCNO CDK2 CROT CUL1 ERBB2 FAS FDX1 GMPS HMGA1 IGFBP4 KIFAP3 KLF7 LPIN1 MAPK3 MRPL11 MXD1 MYL9 PAICS PAK1 PMM1 PRKX PTGFR PTRH2 RAC1 RASA2 RHOF SNN STAT5A TP53INP2

Column: oncotarget-09-27605-s009.xlsx-Sheet1-SDHC
Caption: relevant biological processes such as the epithelial-to-mesenchymal transition and angiogenesis (Supplementary Tables 8 and **9**)
Genes (32): ACOX1 AXL BMP1 CDH13 CDR2 COPA DNAJA1 EIF3D FXN GPR3 HSD17B8 KLHL24 MAPK7 MPZL2 MYLK NHP2 ONECUT1 PAK2 PDHA1 PLEK PPP4R2 PRMT3 PTAFR RAC2 RHOH RRP9 SECTM1 SS18 STAG1 STAT5B TIMP2 TPD52L1

Column: oncotarget-09-27605-s009.xlsx-Sheet1-SAMM50
Caption: relevant biological processes such as the epithelial-to-mesenchymal transition and angiogenesis (Supplementary Tables 8 and **9**)
Genes (32): ANKH ARHGAP29 CCND3 CDC6 CLNS1A DAP3 EEF1E1 ETV2 GART GRID2 IFI30 IGSF6 IL15RA LALBA LRP1 LUC7L3 MAPK8 MEFV MMP2 MMP8 MRPS12 MYLK2 NQO1 PAK3 PTGER1 RAC3 RAP1GDS1 RFC4 SEL1L STAT5A STAT6 TRAIP

Column: oncotarget-09-27605-s009.xlsx-Sheet1-ARL4A
Caption: relevant biological processes such as the epithelial-to-mesenchymal transition and angiogenesis (Supplementary Tables 8 and **9**)
Genes (32): BAZ1A CA2 CBR4 CD40 CEL COX10 DENND5A DPYD F2R FCER1G GM2A HPRT1 ICAM5 ITGA2 LDHC LTA4H MAPK8IP1 MMP2 MYLK3 MYO1E PAK4 PPM1D PRMT5 PRNP PTGER3 PVR RASAL2 RBX1 SLC25A38 TCL1A TPO TRIM28

Column: oncotarget-09-27605-s009.xlsx-Sheet1-SNCG
Caption: relevant biological processes such as the epithelial-to-mesenchymal transition and angiogenesis (Supplementary Tables 8 and **9**)
Genes (32): BLVRA CAVIN1 CCL24 CCNB2 CCND1 CENPA CUL5 CXCL10 DOCK2 FLNA HLA-DRB1 ID2 IL13 MAPK8IP2 MYL11 NEFH NME1 PAK6 PGD PLAG1 PSEN2 PTGFR RBSN RHOA RHOT1 RPS12 RSL1D1 SDF2L1 TACR3 TENT5C TSLP VWF

Column: oncotarget-09-27605-s009.xlsx-Sheet1-PDCD4
Caption: relevant biological processes such as the epithelial-to-mesenchymal transition and angiogenesis (Supplementary Tables 8 and **9**)
Genes (31): ABCC3 ACAA1 AMD1 ANXA5 DAPK2 DDX39A EPS8L2 FBXO34 FKBP2 GBP6 GPRC5B HNRNPC LMOD1 MAPK8IP3 MFAP5 MYH9 MYO5A NR3C1 PAK1 PAK5 PDE4B PIF1 PKP1 PTK2B RIGI ROCK1 SERINC1 SNX14 SRSF2 TAP1 TYK2

Column: oncotarget-09-27605-s009.xlsx-Sheet1-COQ9
Caption: relevant biological processes such as the epithelial-to-mesenchymal transition and angiogenesis (Supplementary Tables 8 and **9**)
Genes (30): AASS ACADSB BACH1 BMPR1B CD209 COPS5 CTSV DARS1 FDXR FKBP6 HNRNPU IRF6 IRS4 LCP2 LSP1 LXN MAPK9 MARCKS PAK2 PDGFA PTHLH RABGAP1L RASA2 RDH11 ROCK2 RYR1 SMOX SPHK1 TM4SF1 XPO1

Column: oncotarget-09-27605-s009.xlsx-Sheet1-APLP2
Caption: relevant biological processes such as the epithelial-to-mesenchymal transition and angiogenesis (Supplementary Tables 8 and **9**)
Genes (31): BLCAP BUB1 CD80 CXCR4 GCA GPX4 HLA-G HNRNPD IL10RA IL12B IRF7 LDHB MALL MAP3K1 MAPKAPK2 NEDD9 NR3C1 PAK3 PBK PDGFB PDPN RDH11 RUVBL1 RYR2 SLC6A8 SUPT6H TGFBR3 TTPA VCAM1 WIZ XRCC6

Column: oncotarget-09-27605-s009.xlsx-Sheet1-SOD1
Caption: relevant biological processes such as the epithelial-to-mesenchymal transition and angiogenesis (Supplementary Tables 8 and **9**)
Genes (31): ACVR2A AQP3 CCK DHX16 EHD1 ENO2 EPHA5 ETF1 HES6 IRF7 MAP3K7 MAP6 MAPKAPK3 MKNK2 MLLT11 MRPS30 MT2A ORC5 PAK4 PAX1 PDGFC PMS2 REEP1 RYR3 SENP2 SFRP4 SLC25A3 SMC1A STRN TNFAIP3 TNFAIP8

Column: oncotarget-09-27605-s009.xlsx-Sheet1-PTCD3
Caption: relevant biological processes such as the epithelial-to-mesenchymal transition and angiogenesis (Supplementary Tables 8 and **9**)
Genes (30): ACADSB ACTG2 ACTN4 AKAP3 ASF1A ATP1B1 CCNA1 CCNL1 CD82 CXCR3 EIF4A2 GCLC GCNT2 HIRA LGALS1 MAPKAPK5 MET MRPL9 MT1E PAK6 PDGFD PRSS3 RIPK1 SAP30 SFRP1 SLC25A31 SOX10 ST6GAL1 TNFSF10 TRIM58

Column: oncotarget-09-27605-s009.xlsx-Sheet1-PHLDB1
Caption: relevant biological processes such as the epithelial-to-mesenchymal transition and angiogenesis (Supplementary Tables 8 and **9**)
Genes (30): ACAT1 ATP2A2 BDH2 CCNH COL4A2 EXOSC8 FUT4 GUCY2D KATNA1 KLRK1 LMO2 MAN1A1 MAPT MT2A NEGR1 PAK5 PDGFRA PIGR PKD2 POLE3 PRKCB RACK1 RGS4 SFRP2 SH2B1 SLC25A4 SNN SPRED2 TCEA1 TUB

Column: oncotarget-09-27605-s009.xlsx-Sheet1-ENPP2
Caption: relevant biological processes such as the epithelial-to-mesenchymal transition and angiogenesis (Supplementary Tables 8 and **9**)
Genes (30): ACOX3 ARC AVPR1A CACNG1 CCRL2 CDH6 CLIP2 CSRP1 CXCL9 HNRNPD IGFBP1 MAP2K3 MAX MLH1 MYBPC3 MYH9 NF1 PARVA PDGFRB PICALM POLD2 SELL SFRP4 SLC25A12 SLC25A5 SLC31A2 SLC7A2 ST14 UPP1 VWA5A

Column: oncotarget-09-27605-s009.xlsx-Sheet1-HSPB8
Caption: relevant biological processes such as the epithelial-to-mesenchymal transition and angiogenesis (Supplementary Tables 8 and **9**)
Genes (29): ACSL3 ADAM23 CCL7 CDC42 FZD5 H2AZ1 HSPD1 ITGA7 ITIH4 MECOM NCOA4 NUP107 PARVB PFN1 PIK3R5 POLA2 PPP1R15A PSMB2 PSMB8 PTPN6 RNF6 SAT1 SERPINC1 SFRP5 SLC25A6 SPHK2 SPSB1 TCHH TIMM50

Column: oncotarget-09-27605-s009.xlsx-Sheet1-AIFM1
Caption: relevant biological processes such as the epithelial-to-mesenchymal transition and angiogenesis (Supplementary Tables 8 and **9**)
Genes (29): ACSL6 AIMP2 CDCP1 DTX4 F13A1 GDE1 HDAC3 HIF1A HIRA IGFBP2 ITGA5 ITGB3 MEF2C MRPL34 NAGK NCF4 NDC80 NT5E ORC2 PARVG PFN2 PLCG1 PROS1 SERPINC1 SIAH1 SLC8A1 SPTAN1 SYTL2 TSC22D1

Column: oncotarget-09-27605-s009.xlsx-Sheet1-CCNG2
Caption: relevant biological processes such as the epithelial-to-mesenchymal transition and angiogenesis (Supplementary Tables 8 and **9**)
Genes (29): ADH1A ANG ARHGAP29 B4GALT5 CAPN9 CCNK DPYSL3 EIF4E3 HIF1A ISCA1 KCNH2 MCM4 ME3 MKNK1 NOP56 NRP1 PDGFA PFN3 PGM2 RORA SGMS2 SKP1 SLC6A9 SLC8A2 SORBS3 TLK1 TP53 TPST1 UBE2D1

Column: oncotarget-09-27605-s009.xlsx-Sheet1-PPP1R15B
Caption: relevant biological processes such as the epithelial-to-mesenchymal transition and angiogenesis (Supplementary Tables 8 and **9**)
Genes (29): ADH1B APOBEC3F CERCAM COCH LEAP2 LIF MARCO MKNK2 MRPL35 NCAN NEDD9 NNT PC PDGFB PFN4 POP1 PPIB PPP1R15A PRDX3 RHBDF2 SIK1 SLC8A3 SMAD2 SOX9 SYNCRIP TAOK2 TCF7L1 TFRC VAMP8

Column: oncotarget-09-27605-s009.xlsx-Sheet1-MDH2
Caption: relevant biological processes such as the epithelial-to-mesenchymal transition and angiogenesis (Supplementary Tables 8 and **9**)
Genes (29): ADH4 ARHGEF12 CCR1 CD14 CDC42EP2 CLCF1 CSF1 CSHL1 GATA3 HMGA1 IDH1 JUP MOS MRPS18B NFS1 NRTN NUDT15 PDGFC PFKP PIK3CA PIM1 SCD SMAD3 SPHK1 TBCD TGFB2 TGM2 TLE3 USO1

Column: oncotarget-09-27605-s009.xlsx-Sheet1-ABCA1
Caption: relevant biological processes such as the epithelial-to-mesenchymal transition and angiogenesis (Supplementary Tables 8 and **9**)
Genes (29): ABCB10 ADGRL4 ADH5 CAPZB CD38 DUSP5 EIF2AK2 EPRS1 F2RL2 GNAO1 HSPA9 IKBKG MBL2 MRAS NFE2L2 NFKBIB NUCLEOLIN NUP50 PDGFD PGRMC1 PIK3CB PPP2R5B PRDX5 PSIP1 SGCG SMAD4 SMPX SPHK2 TGFA

Column: oncotarget-09-27605-s009.xlsx-Sheet1-COX7B
Caption: relevant biological processes such as the epithelial-to-mesenchymal transition and angiogenesis (Supplementary Tables 8 and **9**)
Genes (29): ADH6 C3 CASP3 CYP17A1 DDX39A DEGS1 DOCK2 DSC3 FKBP5 FOSB ISCU ITGB3 KPNA2 LYPD3 LYRM9 MRPL15 MYC NDST2 PDGFRA PIK3CD RAD23B ROS1 SOX17 STC2 TACR1 UCK2 UNG ZBP1 ZNF277

Column: oncotarget-09-27605-s009.xlsx-Sheet1-MYLK
Caption: relevant biological processes such as the epithelial-to-mesenchymal transition and angiogenesis (Supplementary Tables 8 and **9**)
Genes (28): ACTB ALDH1B1 ARPP19 ATP2C1 BANK1 CA2 CFD CTTN CYB561D2 E2F2 EPB41L3 GTF2H1 HSP90AB1 IQCK LDHB MRPS15 NEDD4L NF1 PDGFRB PDLIM4 PER1 PIK3CG PNMT SNRPB TACR2 TBL1X TPD52 USP16

Column: oncotarget-09-27605-s009.xlsx-Sheet1-COX8A
Caption: relevant biological processes such as the epithelial-to-mesenchymal transition and angiogenesis (Supplementary Tables 8 and **9**)
Genes (29): AKT1 ALDH2 CDKN1B CP CTHRC1 EGF IFITM3 LONP2 NDP NFAT5 NFATC2 PCSK1N PDPK1 PIK3R1 RB1 RPA1 RPL34 SERTAD1 SLC30A9 SMC4 SYNPO TACR3 TBL1XR1 TKTL1 TNNI1 TOMM70 TOR1B TUBG1 UCP2

Column: oncotarget-09-27605-s009.xlsx-Sheet1-DHRS7B
Caption: relevant biological processes such as the epithelial-to-mesenchymal transition and angiogenesis (Supplementary Tables 8 and **9**)
Genes (29): ALDH7A1 ARFGEF1 ARG2 ATP2B1 BAG1 BTG2 CKS2 ECM2 FGF13 FUCA1 HMGN2 HSP90B1 MTHFD2 MX1 NFATC4 PAM PGF PIK3R2 PLTP PPP2R2C PSEN1 RBCK1 RIPK2 SRPK1 SYNJ1 TBL1Y TBXA2R TCIRG1 UMPS

Column: oncotarget-09-27605-s009.xlsx-Sheet1-FAM73B
Caption: relevant biological processes such as the epithelial-to-mesenchymal transition and angiogenesis (Supplementary Tables 8 and **9**)
Genes (29): ABLIM1 CPT1B CRLF1 ERO1A FN3K GABRA5 HNF4A HRAS HUWE1 IFNG IKBKB IL12B ISCU LIPA MAD2L1 MSR1 NFKB1 PDE4B PIK3CA PIK3R3 PLVAP RXRA SDC3 SRSF10 TCF7 TNNC1 TTK TUBA4A WEE1

Column: oncotarget-09-27605-s009.xlsx-Sheet1-MGLL
Caption: relevant biological processes such as the epithelial-to-mesenchymal transition and angiogenesis (Supplementary Tables 8 and **9**)
Genes (29): ABCG2 ADAM17 APP AREG COL6A1 CPT1C DHX15 GCNT1 GSR IFT140 IL6ST LMNB1 MAP1B MMP9 MVP NFKB2 NR6A1 PCK1 PCSK9 PIK3CB PIK3R5 POLR2F PRDX4 PTGIS PTPRE REG1A SNRPD1 TCF7L1 TNNC2

Column: oncotarget-09-27605-s009.xlsx-Sheet1-ITSN1
Caption: relevant biological processes such as the epithelial-to-mesenchymal transition and angiogenesis (Supplementary Tables 8 and **9**)
Genes (29): ABCB1 ABI1 ACTC1 AVL9 BPGM CASP8AP2 CCL25 CD79A DAAM1 DGKG F2R HADHA IL15 MAPRE3 MCM4 NGF NQO2 PHF5A PIK3CD PIKFYVE PITPNB RNF144B SLC16A6 SOCS5 TCF7L2 TIPARP TNFRSF11B TRHR XRCC4

Column: oncotarget-09-27605-s009.xlsx-Sheet1-DHCR7
Caption: relevant biological processes such as the epithelial-to-mesenchymal transition and angiogenesis (Supplementary Tables 8 and **9**)
Genes (28): ABCA1 ADAMDEC1 AGPAT4 AUTS2 CLCA2 DENND3 EPRS1 FASTKD4 FLT1 GNG2 IRF8 MCM7 NDUFC2 NLK OCEL1 PCDH7 PDGFB PEMT PIK3CG PIP4K2A PKD1 RNH1 ROCK1 RPS5 RSAD2 SMARCC1 TP53 TRPC1

Column: oncotarget-09-27605-s009.xlsx-Sheet1-RREB1
Caption: relevant biological processes such as the epithelial-to-mesenchymal transition and angiogenesis (Supplementary Tables 8 and **9**)
Genes (28): ACO2 ADRA2C CCDC28A CCT7 CD69 CDK8 CEP192 CGRRF1 DYRK1B GAS1 HES1 HKDC1 IRF8 LRP8 ME1 MRPS22 NR4A1 PIK3R1 PIP4K2B PKP1 SH3BGR SHMT1 SLC12A2 SPHK1 SRD5A1 TAP2 VANGL1 VDAC1

Column: oncotarget-09-27605-s009.xlsx-Sheet1-CMBL
Caption: relevant biological processes such as the epithelial-to-mesenchymal transition and angiogenesis (Supplementary Tables 8 and **9**)
Genes (28): BARD1 BCL6 BUB1 CNTFR CSRNP2 EIF4G3 FYB1 GMFB GMPS GUCY1B1 HDAC5 HDGF IL18RAP LONP1 MAP7 MYD88 NOTCH1 NOTCH2 NRAS PGAM2 PIK3R2 PIP4K2C POR PRPS1 PRSS2 TUBG1 VANGL2 VDAC2

Column: oncotarget-09-27605-s009.xlsx-Sheet1-UBC
Caption: relevant biological processes such as the epithelial-to-mesenchymal transition and angiogenesis (Supplementary Tables 8 and **9**)
Genes (28): ABI1 ACP5 ACVR1B AHCY AMIGO1 ATP6V0E1 BIRC5 CACNB1 CADM1 DIAPH3 GEMIN4 HTR1B IL7R IRS2 MTHFD2L NMT1 NTF3 PIK3R3 PIP5K1A PRKCA PSMA2 RPS6 RTP4 SCG3 TNPO2 TSC2 VDAC3 WIF1

Column: oncotarget-09-27605-s009.xlsx-Sheet1-ATP5O
Caption: relevant biological processes such as the epithelial-to-mesenchymal transition and angiogenesis (Supplementary Tables 8 and **9**)
Genes (26): ADIPOR2 BMP2 CCL7 CD276 FGF16 NTF4 NUP153 OXTR PHLDA1 PHYH PIK3R5 PIM1 PIP5K1B PLEKHG2 PPP4C PRAF2 PTGES3 RAF1 RBM4 SLC10A3 SLC2A3 SLC37A4 SMAD3 SNRPB2 SPAG5 TGFB1

Column: oncotarget-09-27605-s009.xlsx-Sheet1-PRDX3
Caption: relevant biological processes such as the epithelial-to-mesenchymal transition and angiogenesis (Supplementary Tables 8 and **9**)
Genes (25): ALDH6A1 BPGM CCL5 CEBPD CHST2 F10 FDPS GAMT GLI1 GPX2 GSTO1 IL2RB MAP3K20 MPC1 NOD1 NTRK1 NUFIP1 PHKG1 PIP5K1C PSMC3IP PSMC4 RGS5 RICTOR SCG2 TENM2

Column: oncotarget-09-27605-s009.xlsx-Sheet1-DBT
Caption: relevant biological processes such as the epithelial-to-mesenchymal transition and angiogenesis (Supplementary Tables 8 and **9**)
Genes (25): BCL2L11 BRCA1 CAMK2B CDC20 CDC25A CDKAL1 CFH CIRSR CTSH CXCL6 ENG GATA6 GPI HSPA8 IL23A ITGB3 KRT17 NLGN3 NTRK2 PPP1CA RBMX2 TAT TPD52 TWSG1 XRCC6

Column: oncotarget-09-27605-s009.xlsx-Sheet1-NDUFS3
Caption: relevant biological processes such as the epithelial-to-mesenchymal transition and angiogenesis (Supplementary Tables 8 and **9**)
Genes (24): AFG3L2 ATF3 CDC42SE2 DYNC1H1 EPHB3 F8 FGR G3BP1 GFPT2 KIF1B MMP1 PAK1 PDAP1 PLAC8 PNN PPP1CB RBM5 SHOX2 SKAP2 SMAD3 TAPBP TLE3 TM7SF3 TUFM

Column: oncotarget-09-27605-s009.xlsx-Sheet1-NKIRAS1
Caption: relevant biological processes such as the epithelial-to-mesenchymal transition and angiogenesis (Supplementary Tables 8 and **9**)
Genes (24): APOA4 FSCN1 GADD45B HSD17B10 HTRA2 HUS1 IL18RAP ITM2A JUP MDN1 PAK2 PLAGL1 PLAU PPARGC1A PPP1CC PTPN1 RRAS RRP9 SELE SGK1 STARD4 TAP1 TNFAIP3 ZBTB16

Column: oncotarget-09-27605-s009.xlsx-Sheet1-RAB34
Caption: relevant biological processes such as the epithelial-to-mesenchymal transition and angiogenesis (Supplementary Tables 8 and **9**)
Genes (25): ACP1 APLP1 APP ARHGEF7 BUB1 CAP1 CAPG CASP7 CDC45 DMD ENO2 GNG11 IGSF3 IL6 MRPL3 MSC NOD2 PDGFA PPP1R12A PTPN14 RBBP7 RIBC2 RND3 SCARB1 TNFAIP3

Column: oncotarget-09-27605-s009.xlsx-Sheet1-CIDEA
Caption: relevant biological processes such as the epithelial-to-mesenchymal transition and angiogenesis (Supplementary Tables 8 and **9**)
Genes (26): ADARB1 AKAP10 APLNR ARPC5L BTRC C5AR1 CAP2 CXCL13 DYNLL2 EXOC4 IFIH1 MBD4 MBL2 MEIS1 PALM2AKAP2 PDGFB PDS5B PRDX3 PRKCA PTCD2 PTK2 SKIL SLC25A1 SSPN TSPYL2 TYMS

Column: oncotarget-09-27605-s009.xlsx-Sheet1-UQCRQ
Caption: relevant biological processes such as the epithelial-to-mesenchymal transition and angiogenesis (Supplementary Tables 8 and **9**)
Genes (25): ACTA1 CAPG EMP3 ERAP2 GPI HNRNPU IL15RA ILF2 INPP5J ITGB4 MAP3K1 MGST3 MXRA5 MYO1E NGB NOP56 NUP93 PDGFRA PGLS PLPP1 PRKCB PXN SDC2 SLC3A2 TGFB2

Column: oncotarget-09-27605-s009.xlsx-Sheet1-PEX14
Caption: relevant biological processes such as the epithelial-to-mesenchymal transition and angiogenesis (Supplementary Tables 8 and **9**)
Genes (26): ASB7 ATP8B3 BIN1 CBL CLEC5A EIF2S2 EIF5A ENPEP FOXC2 HTRA2 MTHFD2 MXD3 PDGFRB PRKCG RAC1 S100A4 SLC66A2 SOD3 SPRY4 SRSF2 TIAL1 TNIP2 TNS2 VCPIP1 VDAC3 VHL

Column: oncotarget-09-27605-s009.xlsx-Sheet1-BCL6
Caption: relevant biological processes such as the epithelial-to-mesenchymal transition and angiogenesis (Supplementary Tables 8 and **9**)
Genes (26): ACADM ADORA2A BCKDHA BCL3 CD9 CDKN1A CXCR4 FOXO4 GLS2 HSD17B2 HSPA1A IMPDH2 LDLRAP1 MT2A MYO15A NOTCH2 NTM PLA2G10 PPP1R8 PTEN RAC2 RPS3A SCN9A SDCBP SLC2A5 TACR3

Column: oncotarget-09-27605-s009.xlsx-Sheet1-COX6A1
Caption: relevant biological processes such as the epithelial-to-mesenchymal transition and angiogenesis (Supplementary Tables 8 and **9**)
Genes (26): ANGPTL3 ATP2A2 CCND3 DLG2 EFS ENO2 GALNT1 GSPT1 IRF4 LRP10 LRPPRC NIN NUP98 PANX1 PLA2G12A PTK2 PTPRD RAC3 RAF1 RFC1 SF3B3 SHE SLC4A4 SLC5A5 SRPX VAV2

Column: oncotarget-09-27605-s009.xlsx-Sheet1-DNAJB9
Caption: relevant biological processes such as the epithelial-to-mesenchymal transition and angiogenesis (Supplementary Tables 8 and **9**)
Genes (26): AKT3 AMOT ARMC6 CDKN2A EWSR1 FAS FJX1 GGA2 IKZF1 KRT5 MEP1A NEK7 NFKB1 NOP16 NOTCH4 PC PDCD2L PDLIM5 PFKM PLA2G12B PRMT2 PXN RAF1 RETSAT ST8SIA4 TGFBI

Column: oncotarget-09-27605-s009.xlsx-Sheet1-MAP4K3
Caption: relevant biological processes such as the epithelial-to-mesenchymal transition and angiogenesis (Supplementary Tables 8 and **9**)
Genes (26): ADRA2B AK2 ARL2BP BDNF CCL13 CCND3 COL6A2 ECH1 EDN1 HLA-B HMBS HS3ST1 KIF5B NHLH2 PDLIM5 PLA2G1B PNN RAC1 RDX RHOT2 SELENOS SIAH2 SRSF7 SYMPK WDR33 ZNF112

Column: oncotarget-09-27605-s009.xlsx-Sheet1-ANGPT1
Caption: relevant biological processes such as the epithelial-to-mesenchymal transition and angiogenesis (Supplementary Tables 8 and **9**)
Genes (26): ADAM12 BAIAP2 CEBPB CIT CXCL11 CYP2E1 DTNA EIF1 ENDOD1 EPM2AIP1 GNL3 LATS2 LRIG1 LTA MTF2 MYCN PLA2G2A RAC2 RHOA RHOT2 RIT1 RPL3L SELENBP1 SORBS2 STX4 TFAP2B

Column: oncotarget-09-27605-s009.xlsx-Sheet1-UBQLN1
Caption: relevant biological processes such as the epithelial-to-mesenchymal transition and angiogenesis (Supplementary Tables 8 and **9**)
Genes (26): AIMP1 BAX BCAT1 BMP2 CDC42EP1 E2F4 EXOSC7 FCER1G HNF4A ING3 IRF5 KIFC3 LY75 P4HA2 PECAM1 PIK3R5 PLA2G2C PVR RAC3 RETSAT ROCK1 SHH SKAP2 SWAP70 TPST2 VPS50

Column: oncotarget-09-27605-s009.xlsx-Sheet1-NDUFB7
Caption: relevant biological processes such as the epithelial-to-mesenchymal transition and angiogenesis (Supplementary Tables 8 and **9**)
Genes (25): ATOH8 BCL3 CD80 CXCL12 DUSP4 HTATIP2 IRAG2 JPT1 LGALS3 MADCAM1 MRPL23 MTRF1 PECAM1 PLA2G2D PTPRC RAF1 ROCK2 SLAMF7 SLC39A8 SLC6A6 SPARC STAB1 STIP1 TAPBP VCL

Column: oncotarget-09-27605-s009.xlsx-Sheet1-SLC19A1
Caption: relevant biological processes such as the epithelial-to-mesenchymal transition and angiogenesis (Supplementary Tables 8 and **9**)
Genes (25): ATP4A CCSER2 CLIP1 DAPP1 GLUD1 H1-2 HSD11B2 IRF1 ISOC1 ITGA9 NOS2 PDGFRB PDLIM5 PLA2G2E POP7 PURA RABGAP1L RAD23B RAP1A RRAS SLC1A5 SLC7A11 SPDEF TNFAIP3 TPBG

Column: oncotarget-09-27605-s009.xlsx-Sheet1-ABCB8
Caption: relevant biological processes such as the epithelial-to-mesenchymal transition and angiogenesis (Supplementary Tables 8 and **9**)
Genes (25): ABCF2 ARPP21 CD86 CDH13 DNTTIP2 FMO5 ICAM4 ICOSLG IRF8 KHNYN MEIS2 P2RY14 PLA2G2F RAP1B RPL9 RPS10 RRAS2 SLIT2 SLN SNAP91 STK38L SULT2B1 SUPV3L1 SYNCRIP TGM2

Column: oncotarget-09-27605-s009.xlsx-Sheet1-PQLC3
Caption: relevant biological processes such as the epithelial-to-mesenchymal transition and angiogenesis (Supplementary Tables 8 and **9**)
Genes (24): BCAT1 EIF2S1 EVI5 GFPT2 GRPEL1 ITIH1 MBOAT2 MXD4 NFYC NINJ1 NOTCH2 P2RX4 PAFAH1B1 PHB1 PLA2G3 PNP RAPGEF1 SCIN SERPINB2 STAT3 TRO WWTR1 XPNPEP1 YWHAE

Column: oncotarget-09-27605-s009.xlsx-Sheet1-POR
Caption: relevant biological processes such as the epithelial-to-mesenchymal transition and angiogenesis (Supplementary Tables 8 and **9**)
Genes (24): ABI1 AGER AP4B1 ATP5MC1 ATP6V0A1 CD36 CLDN5 COLGALT1 DDX21 IL9 KLF2 LYAR NCOA3 PDP1 PLA2G4A RAPGEF5 RASGRF1 SEC61A1 SLC9A1 TES TFPI2 TLX1 TNFRSF1B WRN

Column: oncotarget-09-27605-s009.xlsx-Sheet1-UCP2
Caption: relevant biological processes such as the epithelial-to-mesenchymal transition and angiogenesis (Supplementary Tables 8 and **9**)
Genes (24): ACSM1 ADCY9 ALDH6A1 CAST CEP72 CX3CL1 CYC1 EFHD1 ETV4 GPNMB GPX7 H2AZ2 HLA-A HMOX1 IL27RA MPZL1 PAN2 PFKL PIK3CG PLA2G4B RHOA SOS1 TGFB3 TNC

Column: oncotarget-09-27605-s009.xlsx-Sheet1-UQCR11
Caption: relevant biological processes such as the epithelial-to-mesenchymal transition and angiogenesis (Supplementary Tables 8 and **9**)
Genes (24): APOD CCT6A CD86 CSNK1D DYRK3 IL6 ITIH1 OAT ODF2 P2RY4 PABPC1 PLA2G4E RAD9A ROCK1 S100A13 SERPINB8 SLC28A2 SOS2 SPC24 TGM2 TPH1 TYR WASL WIPF1

Column: oncotarget-09-27605-s009.xlsx-Sheet1-Unnamed_201
Caption: relevant biological processes such as the epithelial-to-mesenchymal transition and angiogenesis (Supplementary Tables 8 and **9**)
Genes (6): GZMA MXD1 PKM PLA2G5 ROCK2 SSH1

Column: oncotarget-09-27605-s009.xlsx-Sheet1-Unnamed_202
Caption: relevant biological processes such as the epithelial-to-mesenchymal transition and angiogenesis (Supplementary Tables 8 and **9**)
Genes (5): IFNAR2 PLA2G6 SHC1 SLC25A10 SSH2

Column: oncotarget-09-27605-s009.xlsx-Sheet1-Unnamed_203
Caption: relevant biological processes such as the epithelial-to-mesenchymal transition and angiogenesis (Supplementary Tables 8 and **9**)
Genes (5): GUSB PPM1A RAPGEF6 SHC2 SSH3

Column: oncotarget-09-27605-s009.xlsx-Sheet1-Unnamed_204
Caption: relevant biological processes such as the epithelial-to-mesenchymal transition and angiogenesis (Supplementary Tables 8 and **9**)
Genes (5): CASP4 PFKFB1 PPM1B SHC3 TIAM1

Column: oncotarget-09-27605-s009.xlsx-Sheet1-Unnamed_205
Caption: relevant biological processes such as the epithelial-to-mesenchymal transition and angiogenesis (Supplementary Tables 8 and **9**)
Genes (5): FAS PGAM1 PPP3CA SHC4 TIAM2

Column: oncotarget-09-27605-s009.xlsx-Sheet1-Unnamed_206
Caption: relevant biological processes such as the epithelial-to-mesenchymal transition and angiogenesis (Supplementary Tables 8 and **9**)
Genes (5): ARL4A PPP3CB PYGB SOS1 TMSB4X

Column: oncotarget-09-27605-s009.xlsx-Sheet1-Unnamed_207
Caption: relevant biological processes such as the epithelial-to-mesenchymal transition and angiogenesis (Supplementary Tables 8 and **9**)
Genes (5): PMM2 PPP3CC SOS2 SRI TMSB4Y

Column: oncotarget-09-27605-s009.xlsx-Sheet1-Unnamed_209
Caption: relevant biological processes such as the epithelial-to-mesenchymal transition and angiogenesis (Supplementary Tables 8 and **9**)
Genes (5): CSF2RB EGLN3 PPP3R2 TLN1 VAV1

Column: oncotarget-09-27605-s009.xlsx-Sheet1-Unnamed_210
Caption: relevant biological processes such as the epithelial-to-mesenchymal transition and angiogenesis (Supplementary Tables 8 and **9**)
Genes (5): PC PPP5C ST3GAL5 TLN2 VAV2

Column: oncotarget-09-27605-s009.xlsx-Sheet1-Unnamed_211
Caption: relevant biological processes such as the epithelial-to-mesenchymal transition and angiogenesis (Supplementary Tables 8 and **9**)
Genes (5): B4GALT7 C1R PRKACA VASP VAV3

Column: oncotarget-09-27605-s009.xlsx-Sheet1-Unnamed_212
Caption: relevant biological processes such as the epithelial-to-mesenchymal transition and angiogenesis (Supplementary Tables 8 and **9**)
Genes (5): CASP3 FBP2 PRKACB VAV1 VCL

Column: oncotarget-09-27605-s009.xlsx-Sheet1-Unnamed_213
Caption: relevant biological processes such as the epithelial-to-mesenchymal transition and angiogenesis (Supplementary Tables 8 and **9**)
Genes (5): CHPF CMKLR1 PRKACG VAV2 WAS

Column: oncotarget-09-27605-s009.xlsx-Sheet1-Unnamed_214
Caption: relevant biological processes such as the epithelial-to-mesenchymal transition and angiogenesis (Supplementary Tables 8 and **9**)
Genes (5): B3GAT3 NFKBIA PRKCA VAV3 WASF1

Column: oncotarget-09-27605-s009.xlsx-Sheet1-Unnamed_215
Caption: relevant biological processes such as the epithelial-to-mesenchymal transition and angiogenesis (Supplementary Tables 8 and **9**)
Genes (5): CHST12 PRKCB TMT1B VCL WASF2

Column: oncotarget-09-27605-s009.xlsx-Sheet1-Unnamed_216
Caption: relevant biological processes such as the epithelial-to-mesenchymal transition and angiogenesis (Supplementary Tables 8 and **9**)
Genes (5): HS2ST1 PRKCG ST8SIA4 VEGFA WASL
